Gene lists read by software from the paper's tables and supplementary files (Rummagene). Names were converted to human gene symbols, whatever the organism studied; row order is not kept.

Genes (16): ADAM33 BTN1A1 CSDE1 EPHB2 FAM8A1 FCRL6 FREM3 KATNAL2 MPHOSPH8 NAPRT PPM1D RAB2A RNF38 SCN2A SCP2 SHANK2
Column: v1.xml-Table_2-Gene_Symbol

Paper: PMC3667984
